Paper: PMC9519968
Source: Rummagene, which extracts columns of genes from supplementary tables. Genes are given as human symbols even where the study used another organism, and not in the table's order.

Column: 41467_2022_33433_MOESM8_ESM.xlsx-Datasets_download-Targets
Caption: and c-Myc loci after RUVBL2 degradation. d ChIP-Seq signals in the promoter regions of 4**5**  Supplementary Data 5
Genes (154): BRD4 CAPG TAL1 CHRM2 TDG KAT8 BRD2 CDK9 STAG1 UTF1 TBP NFYB POU5F1 TRIM28 SUZ12 GABPA SRSF2 RARA PWP1 AFF4 REST ELL2 CHD4 GTF2B SMC3 MAX SMARCA4 NIPBL DPPA2 MAFK MTF2 SMAD4 TAF9B POLR2A KDM6A HEY1 METTL3 DROSHA KMT2D NCAPH2 MED12 SPI1 BAZ1B JARID2 KMT2B CDK8 KDM4C EPOP GATA4 FLI1 DPF2 E2F1 PRDM14 CTNNB1 TET1 STAG2 SMYD5 USP16 KDM5C KLF5 ISL1 KLF4 SAP18 RAD23B PCGF2 TAF3 KDM5B ATF7IP OTX2 EP400 MORC3 TFAP2C KDM2B OLIG2 TMPRSS4 PCGF6 CTR9 HMGA1 ELL3 CBX3 NFYC SMC1A JUN SIN3A NFYA CBX6 POU3F1 TGIF1 NRF1 CBX5 EP300 TCF12 NEUROD1 ELL PHRF1 FOXD3 KDM4A ZIC2 RBBP5 ZBTB2 RUNX1 TBXT ESRRB TP53 DPY30 NANOG MAPK8 MEN1 KDM4B FGFR1 YY1 CTCF KDM5A GATA1 ZNF143 THAP11 CBX7 POLR2B CXXC1 KAT2B SOX17 PHC1 PRDM15 NCAPD3 H2AZ1 PHF19 SUPT6H WDR5 HOXB4 MYC KDM2A ATRX PHF5A MED1 HDAC2 KAT5 RYBP MSL1 EHMT2 KDM1A INO80 DDX21 ASH2L SINHCAF ZMYND8 HDAC1 ZFP57 ZC3H11A POU3F2 MBD3 ELK4 HEXIM1 SOX2 RAD21
